Paper: PMC12014733
Source: Rummagene, which extracts columns of genes from supplementary tables. Genes are given as human symbols even where the study used another organism, and not in the table's order.

Column: fgene-16-1485874.nxml-TABLE_1-Gene_Symbol
Genes (14): CAPN5 COL11A1 COL2A1 EFEMP1 FBN1 FZD4 IMPDH1 LRP5 NR2E3 PDE6B RDH12 RP1 SNRNP200 VCAN

Column: DataSheet1.xlsx-RetNet-Unnamed_1
Genes (274): ABCA4 ABCC6 ABHD12 ACBD5 ACO2 ADAM9 ADAMTS18 ADGRA3 ADGRV1 ADIPOR1 AFG3L2 AGBL5 AHI1 AHR AIPL1 ALMS1 ARHGEF18 ARL2BP ARL3 ARL6 ARSG ASRGL1 ATF6 ATXN7 BBIP1 BBS1 BBS10 BBS12 BBS2 BBS4 BBS5 BBS7 BBS9 BEST1 C1QTNF5 CA4 CABP4 CACNA1F CACNA2D4 CAPN5 CC2D2A CCT2 CDH23 CDH3 CDHR1 CEP164 CEP19 CEP250 CEP290 CEP78 CERKL CFAP410 CFAP418 CFH CHM CIB2 CLCC1 CLN3 CLRN1 CNGA1 CNGA3 CNGB1 CNGB3 CNNM4 COL11A1 COL2A1 COL9A1 CRB1 CRX CSPP1 CTNNA1 CWC27 CYP4V2 DHDDS DHX38 DMD DRAM2 DTHD1 DYNC2H1 DYNC2I2 EFEMP1 ELOVL1 ELOVL4 EMC1 ENSA ESPN EXOSC2 EYS FAM161A FLVCR1 FSCN2 FZD4 GDF6 GNAT1 GNAT2 GNB3 GNPTG GPR179 GRK1 GRM6 GUCA1A GUCA1B GUCY2D HARS1 HGSNAT HK1 HMCN1 HMX1 IDH3B IFT140 IFT172 IFT27 IFT38 IFT81 IMPDH1 IMPG1 IMPG2 INPP5E INVS IQCB1 ITM2B JAG1 KCNJ13 KCNV2 KIAA1549 KIF11 KIF3B KIZ KLHL7 LAMA1 LCA5 LRAT LRIT3 LRP5 LZTFL1 MAK MAPKAPK3 MERTK MFN2 MFRP MFSD8 MIEF1 MKKS MKS1 MT-ATP6 MTRFR MTTP MVK MYO7A NBAS NDP NEK2 NEUROD1 NMNAT1 NPHP1 NPHP3 NPHP4 NR2E3 NR2F1 NRL NYX OAT OFD1 OPA1 OPA3 OPN1LW OPN1MW OPN1SW OTX2 PANK2 PAX2 PCARE PCDH15 PCYT1A PDE6A PDE6B PDE6C PDE6G PDE6H PDZD7 PEX1 PEX2 PEX7 PGK1 PHYH PITPNM3 PLA2G5 PLK4 PNPLA6 POC1B POC5 POMGNT1 PPT1 PRCD PRDM13 PROM1 PROS1 PRPF3 PRPF31 PRPF4 PRPF6 PRPF8 PRPH2 PRPS1 RAB28 RAX2 RB1 RBP3 RBP4 RCBTB1 RD3 RDH11 RDH12 RDH5 REEP6 RGR RGS9 RGS9BP RHO RIMS1 RIMS2 RLBP1 ROM1 RP1 RP1L1 RP2 RP9 RPE65 RPGR RPGRIP1 RPGRIP1L RTN4IP1 SAG SAMD11 SDCCAG8 SEMA4A SLC24A1 SLC25A46 SLC4A7 SLC7A14 SNRNP200 SPATA7 SPP2 TEAD1 TIMM8A TIMP3 TMEM126A TMEM216 TMEM237 TOPORS TREX1 TRIM32 TRNT1 TRPM1 TSPAN12 TTC8 TTLL5 TTPA TUB TUBGCP4 TUBGCP6 TULP1 UNC119 USH1C USH1G USH2A VCAN WDPCP WDR19 WFS1 WHRN ZNF408 ZNF423 ZNF513

Column: DataSheet1.xlsx-Sysnomic_high_myopia-Unnamed_1
Genes (173): A2ML1 ABCC6 ADAMTS10 ADAMTS17 ADAMTS18 ADAMTS2 ADAMTSL4 AGK ALDH18A1 ARL6 ASXL1 ATP6V0A2 B3GALNT2 B3GALT6 B3GLCT BBS1 BBS10 BBS12 BBS2 BBS4 BBS5 BBS7 BBS9 BFSP2 BMP4 BRAF C12orf57 CACNA1F CANT1 CBL CBS CEP290 CFAP410 CFAP418 CHMP1A CHST14 CLDN16 CLDN19 CNGB3 COL11A1 COL18A1 COL2A1 COL4A1 COL4A3 COL4A5 COL5A1 COL9A1 COL9A2 COX7B CRYBA2 CYP4V2 DAG1 ELOVL4 EPHA2 ERBB3 EXOSC2 FAM111A FBN1 FBN2 FGFR3 FKBP14 FKRP FKTN GJA1 GJC2 GNB3 GNPTG GPR143 GPR179 GRM6 GZF1 HACE1 HDAC8 HRAS HSPG2 IFIH1 IFT122 IRX5 JAG1 KCNH1 KCNV2 KDM5C KIF11 KRAS LAMA1 LAMB2 LAMP2 LRIT3 LRP2 LTBP2 LZTFL1 MAGEL2 MAP2K1 MAP2K2 MBD5 MKKS MKS1 MYOC NBAS NDN NDUFB11 NIPBL NONO NRAS NYX OAT OCA2 OPTN OTX2 P3H2 PACS1 PAX2 PIK3R1 PITX3 PLOD1 PLOD3 POGZ POLR1C POLR3A POLR3B POMGNT1 POMT1 POMT2 PRDM5 PTEN PTPN11 RAB28 RAF1 RAI1 RIT1 RP1 RP2 RPGR RPL10 SDCCAG8 SETD5 SHOC2 SKI SLITRK6 SMARCAL1 SMS SNRPN SOS1 SOX5 SPRED1 TBC1D24 TBC1D7 TCF4 TEAD1 TFAP2A TGFBR1 TGFBR2 THOC6 TIMM8A TMEM67 TRAPPC11 TRIM32 TTC8 TUB TULP1 TYR UBE3A UBE3B USP9X VCAN VPS13B VSX1 WAC WDPCP WDR19 ZNF408 ZNF469 ZSWIM6

Column: DataSheet1.xlsx-Nonsyndromic_high_myopia-Unnamed_1
Genes (21): ARR3 BSG CCDC66 CPSF1 FGF10 GJD2 GLRA2 HNRNPH1 LRPAP1 OPN1LW P3H2 P4HA2 PDE4B PRIMPOL PSMD3 SCO2 SLC39A5 TIMP4 TNFRSF21 VIPR2 ZNF644

Column: DataSheet1.xlsx-Retinal_detachment-Unnamed_1
Genes (29): ADAMTS18 ADAMTSL4 BMP4 CHST14 COL11A1 COL18A1 COL2A1 COL3A1 COL9A1 COL9A2 COL9A3 FBN1 FZD4 GZF1 KCNJ13 KIF11 LRP2 LRP5 LRPAP1 OAT P3H1 P3H2 PLOD1 PLOD3 RS1 TINF2 TSPAN12 VCAN XYLT2
